Paper: PMC6111604
Source: Rummagene, which extracts columns of genes from supplementary tables. Genes are given as human symbols even where the study used another organism, and not in the table's order.

Column: or-40-04-1947.nxml--ID
Caption: for tumor stage and grouping according to the median expression value of each miRNA (**Table IV**)  Multivariate survival analysis results of the prognostic-related miRNA target genesCANXCLCC1HOXC6TMEM91DENND6ADCAF8ALG1GGCXZNF239ADAMTS4DDX39B
Genes (11): ADAMTS4 ALG1 CANX CLCC1 DCAF8 DDX39B DENND6A GGCX HOXC6 TMEM91 ZNF239
